Paper: PMC8298514 (part 2 of 8)
Source: Rummagene, which extracts columns of genes from supplementary tables. Genes are given as human symbols even where the study used another organism, and not in the table's order.

Column: 41467_2021_24813_MOESM5_ESM.xlsx-LNC_vs_Nor_loss_enhancer-SYMBOL
Caption: altered cis-regulatory elements; meanwhile, differentially expressed genes (DEGs) were identified with DESeq2 (Supplementary Fig. **3**)  Supplementary Data 3
Genes (2403): A2M, A4GALT, A4GNT, AADAC, AASDHPPT, ABCB8, ABCC11, ABCC4, ABCC6, ABCD1, ABCD3, ABHD12, ABI1, ABLIM1, ABR, ABTB1, ABTB2, ACACB, ACADSB, ACER3, ACHE, ACOD1, ACOT11, ACOT7, ACOX2, ACP3, ACSL3, ACSS1, ACTL7B, ACTN1, ACVR1, ADAMTS15, ADAMTS17, ADAMTS9, ADAMTSL2, ADAR, ADARB1, ADCY5, ADCY9, ADGRF1, ADGRL2, ADIPOR1, ADIPOR2, ADK, ADORA2B, ADRB1, ADRB2, AEBP1, AEBP2, AFAP1, AFAP1L1, AFAP1L2, AFF1, AGA, AGAP1, AGBL4, AGPAT3, AGR2, AHCY, AHDC1, AHR, AHRR, AHSP, AIFM2, AIM2, AK2, AK4, AKAP10, AKAP13, AKAP6, AKAP7, AKNA, AKNAD1, AKR1C1, AKR1C3, ALAS1, ALDH1A1, ALDH3A1, ALDH3A2, ALDH3B2, ALDH4A1, ALDH8A1, ALG10, ALKBH3, ALPP, ALS2CL, ALX1, ALX3, AMACR, AMBRA1, AMER3, AMN1, AMOTL1, AMOTL2, ANGPT2, ANGPTL2, ANK2, ANKDD1B, ANKEF1, ANKFY1, ANKRA2, ANKRD1, ANKRD11, ANKRD18B, ANKRD2, ANKRD22, ANKRD40CL, ANKRD46, ANKRD50, ANKRD55, ANKRD62, ANKRD9, ANKS1A, ANKS1B, ANKS6, ANXA1, ANXA11, ANXA4, ANXA8, AOPEP, AP1B1, APCDD1, APH1B, APIP, APMAP, APOB, APOBEC1, APOBEC2, AQP1, AQP3, AQP7, AREG, ARF3, ARF6, ARFGAP2, ARHGAP12, ARHGAP18, ARHGAP27, ARHGAP32, ARHGAP35, ARHGAP42, ARHGEF10L, ARHGEF12, ARHGEF16, ARHGEF19, ARHGEF28, ARHGEF37, ARHGEF4, ARID1A, ARID1B, ARID5B, ARK2C, ARL4A, ARL4D, ARMC2, ARMC9, ARPIN, ARSJ, ARVCF, ASB13, ASB6, ASB7, ASCC2, ASH2L, ASL, ATF7IP2, ATG16L2, ATG4B, ATL2, ATP11A, ATP11B, ATP1A1, ATP1B1, ATP2A2, ATP5MGL, ATP5MJ, ATP8B1, ATP8B4, ATP9A, ATP9B, ATXN7L1, AUNIP, AUTS2, AVPI1, AVPR1A, AXIN2, AZIN1, B3GALNT1, B3GALT5, B4GALNT3, BACE2, BAG3, BAG5, BAIAP2L1, BAIAP2L2, BANF2, BANP, BARD1, BARX2, BASP1, BAZ2B, BCAR1, BCAR3, BCAT2, BCKDHA, BCL10, BCL11A, BCL2A1, BCL2L10, BCOR, BDH1, BDKRB1, BDKRB2, BEND7, BEST3, BFAR, BHLHA15, BICC1, BICD2, BIN1, BIRC3, BLNK, BMAL1, BMP2, BMP7, BNC1, BNC2, BOC, BPGM, BPI, BPIFA2, BRD4, BRINP2, BRME1, BTC, BZW1, C11orf24, C11orf68, C11orf71, C11orf91, C16orf86, C18orf63, C1D, C1orf116, C1orf21, C22orf31, C2CD2, C2orf76, C6orf132, C8orf33, C9orf152, C9orf85, CA12, CABLES1, CABLES2, CACNA2D1, CACUL1, CALCOCO1, CALD1, CALM2, CALML3, CAMK1G, CAMK2B, CAMK2G, CAMSAP1, CAMTA1, CANT1, CAPN2, CAPN5, CAPN8, CAPN9, CAPRIN1, CAPZA2, CAPZB, CARD10, CARD18, CARHSP1, CARS1, CARTPT, CASP12, CASP14, CASQ2, CAST, CASTOR1, CASZ1, CATSPER1, CAV2, CAVIN1, CAVIN2, CAVIN3, CBFA2T2, CBLB, CBR4, CBX5, CCBE1, CCDC102B, CCDC3, CCDC33, CCDC34, CCDC40, CCDC7, CCDC71L, CCDC81, CCDC85A, CCDC85C, CCDC88C, CCDC9B, CCL17, CCL28, CCN1, CCN5, CCND1, CCND2, CCNJL, CCNK, CCNY, CCR7, CCT5, CCZ1B, CD180, CD28, CD34, CD36, CD38, CD40, CD44, CD47, CD58, CD93, CD99, CDA, CDC14C, CDC25A, CDC42BPB, CDC42EP1, CDC42EP3, CDC42EP5, CDCP1, CDCP2, CDH1, CDH10, CDH16, CDH18, CDH20, CDH22, CDH23, CDHR3, CDKAL1, CDKL3, CDKN2AIP, CDON, CEACAM4, CEBPB, CEL, CELF2, CELF4, CELSR1, CEMIP2, CENPN, CENPT, CEP128, CEP162, CEP170B, CEP20, CEP63, CEP68, CEP85L, CES5A, CFAP100, CFAP184, CFAP20DC, CGNL1, CH25H, CHD6, CHD9, CHIC2, CHKA, CHN2, CHRAC1, CHRNE, CHST12, CHST3, CHST9, CHSY1, CIB2, CIBAR2, CIDEA, CIDEC, CINP, CIPC, CIROZ, CIT, CITED2, CLDN14, CLDN18, CLDN23, CLEC16A, CLEC18A, CLEC18B, CLEC1A, CLEC3A, CLEC3B, CLIC6, CLIP1, CLIP4, CLK3, CLMN, CLN8, CLOCK, CLPTM1L, CLSTN1, CLXN, CMBL, CMIP, CMTM3, CNIH1, CNOT1, CNOT11, CNOT2, CNRIP1, CNTN1, CNTNAP5, COA8, COBL, COBLL1, COG7, COL12A1, COL14A1, COL16A1, COL17A1, COL1A1, COL23A1, COL2A1, COL6A1, COL6A3, COL8A1, COMT, COP1, COPS8, COQ6, COQ8A, COX7A1, CPA2, CPA6, CPAMD8, CPEB3, CPEB4, CPM, CPSF4L, CPXM2, CRABP2, CRACDL, CRADD, CRB2, CRCP, CREB3L2, CREB5, CREBBP, CRIP2, CRK, CRKL, CRNN, CROCC, CRTAM, CRTC1, CRY2, CRYBG2, CRYL1, CSF1, CSF2RB, CSGALNACT1, CSMD1, CSNK1A1, CSNK1D, CSNK1E, CSNK1G1, CSNK1G2, CSPG4, CSRP1, CSRP2, CSTA, CTAGE1, CTBP2, CTIF, CTNNA1, CTNNAL1, CTNNBIP1, CTPS1, CTTNBP2, CTTNBP2NL, CUBN, CUEDC1, CUL2, CUX1, CWC22, CXCL14, CXCR4, CYB5A, CYB5B, CYB5R3, CYFIP1, CYP19A1, CYP24A1, CYP2S1, CYP4X1, CYSTM1, CYTH1, CYTH4, DAAM1, DAB2IP, DACH1, DACT1, DACT2, DAGLA, DAP, DAP3, DAPK1, DAPK2, DAPL1, DBN1, DCAF15, DCHS1, DCTD, DCTN1, DCUN1D4, DDHD1, DDR2, DDX10, DDX31, DDX3X, DEAF1, DEFB131B, DEGS2, DENND2B, DEPTOR, DERL1, DGKD, DGKG, DGKZ, DHCR24, DHRS12, DHRS2, DHRS3, DHX29, DICER1, DIP2B, DIPK2A, DIS3L2, DIXDC1, DLC1, DLG1, DLG2, DLG5, DLK1, DLX2, DMAP1, DNAAF9, DNAJB1, DNAJB12, DNAJC11, DNER, DNMT3A, DNTT, DOCK4, DOCK7, DOCK9, DOK4, DOP1B, DOT1L, DPF3, DPY19L1, DPYSL2, DSC3, DSE, DSG3, DSP, DST, DTNBP1, DTX1, DUOX2, DUSP1, DUSP16, DUSP5, DUT, DYNAP, DYNC1LI1, DYNLL2, DYNLT1, DYRK1A, DZIP1L, E2F8, EBF1, EBLN2, EBNA1BP2, ECE1, ECHDC3, ECI2, EDAR, EDC4, EDN2, EDN3, EFCAB12, EFCAB13, EFCAB14, EFEMP1, EFHD1, EFHD2, EFNA5, EGF, EGFR, EGLN3, EGR2, EGR3, EHBP1, EHD3, EHF, EIF2B2, EIF3C, EIF3H, EIF4E2, EIF4E3, ELF2, ELF5, ELFN1, ELFN2, ELMO1, ELN, EML4, EML6, EMP1, EMP2, ENDOD1, ENG, ENKUR, ENO1, ENTREP1, EOMES, EPAS1, EPB41, EPB41L1, EPB41L4A, EPHA2, EPHA6, EPHB3, EPHB6, EPHX1, EPHX3, EPS8, EPS8L2, ERCC4, ERCC6L, ERGIC1, ERO1A, ERO1B, ESR1, ESRRG, ESYT2, ETF1, ETS2, ETV6, EVA1A, EVA1C, EVC2, EXD2, EXOC1, EXOC1L, EXOC2, EXOC3L2, EXOSC7, EXPH5, EXT1, EYA1, EYA2, EYA3, EZR, F2, F3, FAAP20, FABP12, FABP4, FABP5, FABP7, FAH, FAHD2A, FAM107A, FAM110C, FAM131A, FAM133B, FAM135A, FAM13A, FAM13C, FAM161A, FAM167A, FAM178B, FAM180A, FAM185A, FAM193A, FAM193B, FAM20C, FAM221A, FAM222B, FAM240A, FAM25A, FAM25C, FAM3C, FAM3D, FAM50B, FAM53B, FAM76B, FAM9C, FANCD2OS, FAR2, FAT1, FAXC, FAXDC2, FBF1, FBP1, FBRSL1, FBXL14, FBXO32, FBXO42, FBXW7, FER1L6, FERMT2, FGD1, FGF10, FGF13, FGF2, FGF20, FGF21, FGFBP1, FGFR2, FGFR3, FGGY, FHDC1, FHL2, FHOD3, FIBCD1, FKBP1A, FLNB, FMO2, FNDC3B, FNTB, FOS, FOXA2, FOXD4L5, FOXE1, FOXF1, FOXF2, FOXJ3, FOXL1, FOXL2, FOXN2, FOXN3, FOXN4, FOXO3, FOXP1, FOXP2, FPR1, FPR2, FRMD1, FRMD4A, FRMD6, FRMD8, FRRS1, FRS2, FST, FSTL1, FSTL5, FTO, FTSJ1, FUT8, FZD5, GAB1, GABPB2, GABRB3, GABRE, GABRG3, GADD45A, GADL1, GAL, GALNT11, GALNT18, GALNT2, GALNT5, GAN, GAPVD1, GATA4, GATB, GBA2, GBE1, GBP6, GCK, GCNT1, GCOM1, GDAP2, GEM, GET4, GFI1B, GFOD2, GFPT1, GGA1, GGA2, GGACT, GGH, GGTA1, GHSR, GINS3, GIPC2, GLB1L3, GLCE, GLOD4, GLUL, GML, GNA11, GNA13, GNA14, GNAI2, GNAZ, GNB1, GNG12, GNGT2, GOLGA4, GOLGA6L10, GOLGA6L4, GOLGA6L9, GOLGA8A, GOLM1, GP5, GP9, GPALPP1, GPBP1, GPCPD1, GPR141, GPR146, GPR3, GPR37L1, GPR39, GPR55, GPR6, GPR68, GPRC5A, GPRC5B, GPRIN2, GPSM2, GPT2, GPX4, GRAMD1B, GRAMD2A, GRAMD2B, GRB14, GRHL2, GRHL3, GRIA1, GRID2, GRIK4, GRIK5, GRIP1, GRIP2, GRK1, GRK5, GRPEL1, GRPEL2, GSC, GSDMC, GSE1, GSG1, GSN, GSR, GSS, GSTA4, GSTO1, GSTT2, GTF2E2, GTF2IRD1, GUCA2A, GUCD1, GUCY2C, H1-0, H6PD, HAAO, HABP2, HAO2, HCAR2, HDAC11, HDAC5, HECTD1, HECTD2, HEG1, HEPHL1, HERPUD2, HES1, HEXB, HGD, HGF, HGFAC, HHAT, HID1, HIF1A, HINT3, HIPK1, HIPK2, HIPK3, HIVEP3, HK1, HLA-DMB, HLA-E, HLCS, HLF, HMGA1, HMGB1, HMGCS1, HMGCS2, HOMER2, HOOK1, HOPX, HORMAD2, HOXA2, HOXA3, HOXB3, HPCAL1, HPGD, HPSE2, HRH1, HS3ST1, HS6ST1, HSD17B10, HSF2BP, HSP90AA1, HSPA9, HSPG2, HTR1B, HTR2A, ICOS, ICOSLG, ID1, ID2, ID3, ID4, IDH2, IDO2, IDUA, IER3, IER5, IER5L, IFFO1, IFIT1B, IFIT2, IFNGR2, IFNK, IGF1, IGF1R, IGF2BP2, IGF2R, IGFBP3, IGFBP5, IGHMBP2, IGLL1, IGLL5, IGSF3, IGSF8, IHO1, IKBKB, IKZF2, IL10RB, IL12A, IL12RB1, IL15RA, IL16, IL17D, IL17RA, IL17RE, IL17REL, IL18, IL1A, IL1B, IL1R2, IL1RAP, IL1RN, IL20RA, IL20RB, IL22, IL22RA1, IL22RA2, IL23R, IL33, IL34, IL36R, IL37, IL4R, IL6R, IMPA2, INO80C, INO80D, INPP5A, INSIG1, INSR, IPCEF1, IPO8, IPPK, IQCE, IQGAP2, IQSEC1, IQSEC2, IQSEC3, IRAG1, IRAK2, IRF2BPL, IRS1, IRS2, IRX2, IRX3, IRX4, IRX5, ITGA2, ITGB1, ITGB5, ITGB6, ITLN2, ITPR2, ITPRID1, ITPRIP, ITPRIPL2, ITSN1, IVNS1ABP, JADE1, JADE2, JAG1, JAG2, JARID2, JAZF1, JCAD, JDP2, JMJD1C, JMJD7-PLA2G4B, JPH1, JPH2, JPH3, JPT2, KALRN, KANK1, KANK3, KARS1, KAT2B, KATNIP, KAZN, KBTBD13, KBTBD8, KCNH7, KCNJ14, KCNJ15, KCNK1, KCNK10, KCNMA1, KCNS1, KCNS2, KCNT2, KCTD1, KCTD19, KCTD6, KDM2A, KDSR, KIAA1217, KIF13B, KIF26A, KIF3C, KIRREL1, KITLG, KIZ, KLB, KLF10, KLF12, KLF15, KLF3, KLF4, KLF5, KLF6, KLF9, KLHL29, KLHL3, KLHL33, KLHL36, KLHL38, KLHL42, KLK5, KLK6, KLRK1, KRR1, KRT14, KRT15, KRT19, KRT37, KRT39, KRT6B, KRT73, KRT78, KSR2, KYAT1, LAMA1, LAMA3, LAMB4, LAMC2, LAPTM4A, LARGE1, LARGE2, LARS2, LATS2, LCN2, LCORL, LCTL, LDAH, LDB2, LDB3, LDLR, LDLRAD1, LDLRAD3, LEP, LFNG, LGALS2, LGALS3, LGALS9C, LGALSL, LGR4, LGR6, LHFPL7, LHPP, LIFR, LIMK1, LIN9, LINGO2, LIPC, LIPT2, LMAN1, LMBR1, LMNA, LMO1, LMO7, LNX1, LOX, LOXHD1, LPAR3, LPAR6, LPIN1, LPIN2, LRATD2, LRBA, LRCH1, LRFN2, LRFN4, LRFN5, LRIG1, LRIG3, LRP1, LRP2BP, LRP4, LRP5, LRP6, LRRC1, LRRC17, LRRC2, LRRC20, LRRC42, LRRFIP1, LRRFIP2, LRRIQ3, LRRK1, LRRTM1, LRSAM1, LSP1, LTA4H, LTBP1, LTBP2, LURAP1, LY86, LYRM1, LYVE1, LYZ, LZTFL1, MAB21L3, MAB21L4, MACF1, MACO1, MACROD2, MAD1L1, MAF, MAFB, MAFK, MAGED4, MAGEF1, MAGI1, MAGOHB, MAL, MAML3, MAN1C1, MANSC1, MAP10, MAP2K6, MAP3K1, MAP3K14, MAP3K5, MAP3K7, MAP3K9, MAP4, MAP7, MAPK6, MAPKAPK2, MAPKBP1, MARCKS, MARK2, MARK3, MAST4, MAU2, MAX, MBD2, MBIP, MBP, MC3R, MCAM, MCEE, MCHR1, MCTP2, MCU, MDGA1, MECOM, MED4, MEF2A, MEGF6, MEGF9, MEI1, MEIS1, MEIS2, MEOX1, MET, METRNL, METTL17, METTL8, MEX3B, MFAP4, MFSD6, MGLL, MGST2, MICAL3, MICALL2, MICOS10-NBL1, MICU1, MINK1, MKLN1, MKNK2, MLLT1, MMP13, MMP17, MMP28, MOB3B, MOCS1, MOGAT1, MOK, MORC2, MOXD1, MPDZ, MPND, MPP7, MPPE1, MPRIP, MPZL1, MPZL2, MRC2, MRGBP, MRGPRD, MRPL14, MRPL15, MRPL35, MRPL37, MRPL45, MRTFA, MRTFB, MSANTD3, MSRB2, MST1R, MSX2, MT1X, MTAP, MTCL1, MTCL2, MTHFD2, MTHFD2L, MTLN, MTMR12, MTSS2, MTUS1, MUC4, MUC6, MUCL3, MUTYH, MVB12B, MX2, MXI1, MXRA8, MYC, MYCBPAP, MYEOV, MYH11, MYH3, MYL4, MYLK, MYO10, MYO18A, MYO1B, MYOC, MYOF, MYOM2, MYT1L, MYZAP, N4BP3, NAA20, NAA40, NABP1, NAMPT, NAV1, NAV2, NBEAL1, NBL1, NBPF10, NBPF8, NCEH1, NCK2, NCKAP5, NCOA2, NCOA3, NCOA7, NCOR1, NCOR2, NCS1, NDFIP1, NDFIP2, NDRG1, NDRG4, NDST1, NDUFB4, NDUFV2, NECTIN1, NECTIN2, NEDD4L, NEGR1, NEMP2, NENF, NES, NFAM1, NFE2L1, NFIA, NFIB, NFIC, NFIX, NFKB1, NFKBIA, NGF, NHLH2, NHLRC2, NHSL1, NIBAN1, NIBAN2, NIM1K, NINJ2, NIPAL1, NIPAL2, NIPSNAP2, NKIRAS1, NKPD1, NKX6-1, NLRC5, NMUR2, NNMT, NOCT, NOL11, NOL12, NOL6, NOS1, NOTCH2, NOTCH4, NOX3, NPAS1, NPC1, NPC1L1, NPEPPS, NPIPB13, NPTN, NPY4R, NR1D1, NR2F2, NR2F6, NR3C1, NR3C2, NR4A1, NR4A2, NRDE2, NRP1, NRP2, NRXN1, NRXN3, NSDHL, NSUN7, NT5C2, NT5C3A, NTN1, NTN4, NTNG1, NTRK2, NUFIP1, NUMA1, NWD1, NXN, NXPH2, OAS2, OAZ2, OFD1, OGDH, OLFM2, OLFML2A, OPRK1, OPTC, OR2A1, OR4F16, OR4F29, OR4F6, OR5AK2, OR6C76, OR6Q1, OSBP2, OSBPL1A, OSBPL3, OSCP1, OSGIN1, OSMR, OTOF, OTULIN, OVOL3, OXR1, P3H1, P3H2, PABPC1, PABPC4L, PACSIN2, PACSIN3, PADI1, PADI2, PAF1, PAK6, PALLD, PALMD, PAPOLG, PAQR5, PAQR7, PARD3, PARD6B, PARL, PARN, PARVB, PAX7, PAX8, PAX9, PBX1, PC, PCDH1, PCDH10, PCDH18, PCDH7, PCID2, PCK1, PCLO, PCP4, PDCL, PDE10A, PDE11A, PDE1A, PDE4D, PDE7A, PDE9A, PDGFC, PDHX, PDIA4, PDIA5, PDILT, PDK4, PDLIM1, PDLIM3, PDLIM4, PDP1, PDP2, PDPN, PDPR, PDZD8, PDZRN3, PEAR1, PEDS1, PEDS1-UBE2V1, PEMT, PER3, PET117, PEX14, PEX26, PFDN1, PFDN4, PFKP, PGAP4, PGBDF, PGD, PGF, PGM1, PGPEP1, PGRMC2, PHACTR2, PHACTR4, PHC2, PHGR1, PHLDA1, PHLDA3, PHLDB1, PHLDB2, PHLPP1, PHRF1, PHYHD1, PHYHIP, PIAS1, PID1, PIEZO1, PIEZO2, PIGV, PIK3C2G, PIK3R1, PIP4K2A, PIP5K1C, PIRT, PITRM1, PITX1, PKDREJ, PKHD1, PKIG, PKN2, PKP2, PLA2G3, PLA2G4A, PLA2G4D, PLA2G6, PLAAT2, PLB1, PLCB1, PLCL1, PLCXD1, PLD1, PLEKHA1, PLEKHA6, PLEKHA7, PLEKHG3, PLEKHG6, PLEKHM1, PLEKHM2, PLET1, PLIN4, PLK2, PLLP, PLOD2, PLS3, PLSCR2, PLXDC2, PLXNA1, PLXNA2, PLXNA4, PLXNB1, PLXNB2, PMAIP1, PNPLA8, PNRC1, POC1A, POFUT1, POLI, POLR1A, POLR1D, POLR3H, POP1, POTEA, POU5F1B, POU5F2, PPARG, PPARGC1A, PPARGC1B, PPCDC, PPFIBP1, PPIF, PPL, PPM1L, PPP1R12B, PPP1R15B, PPP1R36, PPP1R37, PPP1R3C, PPP2CB, PPP2R1B, PPP2R2C, PPP2R5A, PPP2R5E, PPP3CA, PPP6R3, PPRC1, PPTC7, PRAG1, PRDM2, PRDM5, PRDX5, PREP, PRICKLE2, PRIMA1, PRKACA, PRKAG2, PRKCE, PRKCH, PRKCZ, PRKD1, PRNP, PRODH, PROK2, PROS1, PROSER2, PROZ, PRP4K, PRPF18, PRPSAP2, PRRC2B, PRSS50, PRUNE2, PRXL2A, PSCA, PSD2, PSD3, PSMD14, PSME3IP1, PSME4, PSMG4, PSORS1C1, PTAFR, PTAR1, PTCD2, PTDSS2, PTEN, PTGFRN, PTGIS, PTGR1, PTGS2, PTHLH, PTK7, PTMA, PTN, PTP4A1, PTP4A2, PTP4A3, PTPN1, PTPN14, PTPN21, PTPRB, PTPRF, PTPRR, PTPRS, PTPRU, PTPRZ1, PTS, PTTG1IP, PUS10, PWWP2A, PWWP2B, PXDN, PXDNL, PYGM, QTMAN, RAB10, RAB14, RAB18, RAB27B, RAB30, RAB31, RAB33B, RAB3IP, RAB7A, RABGEF1, RAC1, RAD51B, RAD54L2, RAET1E, RAI1, RAI14, RALBP1, RALGAPA2, RALGPS1, RAMP1, RANGAP1, RAP1GAP2, RAP2B, RAP2C, RAPGEF1, RAPGEF3, RAPGEF5, RARA, RASGEF1B, RASL12, RASSF10, RASSF3, RASSF5, RBBP8, RBFOX2, RBM33, RBM38, RBM47, RBMS3, RBMXL1, RBPJ, RBPMS, RCAN1, RCOR1, RDH10, RDH12, RECQL, RELL1, RER1, RERE, RETREG1, RETREG3, REV1, REXO1, RFESD, RFFL, RFK, RFTN2, RFX2, RFX8, RGMA, RGPD3, RGPD6, RGS1, RGS14, RGS3, RGS6, RHBDD1, RHBDL2, RHCG, RHOB, RHOBTB1, RHOF, RHOJ, RIN2, RIN3, RIOK1, RIPK2, RIPK4, RIPOR2, RMND1, RMND5A, RNASE7, RND3, RNF103-CHMP3, RNF115, RNF152, RNF208, RNF213, RNF223, RNF24, RNF39, RNF43, RNF7, RNLS, ROBO1, ROPN1, ROR1, RORA, RORB, RP1L1, RPIA, RPL10A, RPL37A, RPL5, RPP40, RPS21, RPS27A, RPS6KA6, RPS6KL1, RRAGC, RREB1, RRP12, RSPH14, RTL10, RTL5, RTN4, RUFY4, RUNX1, RUNX2, RUNX3, RUSC2, RWDD4, RXRA, S100A10, S100A3, S1PR3, SACK1D, SACK1F, SACK1G, SALL4, SASH1, SAXO6, SBNO2, SBSPON, SCAP, SCARB1, SCARB2, SCD5, SCEL, SCGB1A1, SCMH1, SCML1, SCN2B, SCN4B, SCNN1A, SCNN1B, SCOC, SCUBE1, SDC1, SDCCAG8, SDR42E1, SDR9C7, SEC16B, SEC24A, SEL1L, SELENON, SELENOP, SEMA4B, SEMA4D, SEMA6A, SEMA6C, SENP7, SEPHS1, SEPTIN10, SEPTIN4, SEPTIN9, SERBP1, SERPINA11, SERPINA4, SERPINA6, SERPINB11, SERPINB13, SERPINB4, SERPINB5, SERPINB6, SERPINE2, SERPINH1, SERTAD4, SESN1, SESN2, SESN3, SETBP1, SETD1B, SETD4, SFMBT2, SFRP1, SFRP2, SFRP5, SGMS1, SH2D4A, SH2D6, SH3BGRL2, SH3BP4, SH3D19, SH3GLB1, SH3PXD2A, SH3RF1, SH3RF2, SH3RF3, SH3TC2, SHANK2, SHB, SHH, SHISAL1, SHROOM3, SIAH1, SIK1, SIL1, SIM2, SIMC1, SINHCAF, SIPA1L2, SIRPA, SKAP2, SLAIN2, SLC10A1, SLC14A1, SLC14A2, SLC16A14, SLC17A5, SLC19A2, SLC1A2, SLC1A7, SLC20A1, SLC20A2, SLC22A11, SLC22A23, SLC22A3, SLC23A2, SLC24A4, SLC25A25, SLC25A28, SLC25A29, SLC25A33, SLC25A34, SLC25A51, SLC28A2, SLC28A3, SLC29A1, SLC29A3, SLC2A1, SLC2A12, SLC2A5, SLC30A5, SLC34A1, SLC34A2, SLC35D4, SLC38A1, SLC38A11, SLC38A9, SLC39A11, SLC39A14, SLC43A3, SLC44A3, SLC44A5, SLC45A3, SLC47A1, SLC47A2, SLC49A3, SLC4A4, SLC5A1, SLC66A1, SLC68A1, SLC6A1, SLC6A4, SLC6A6, SLC6A7, SLC7A1, SLC7A5, SLC8A1, SLC9A3, SLC9B1, SLC9C2, SLCO3A1, SLFNL1, SLIT3, SLMAP, SLX4IP, SMAD1, SMAD2, SMAD3, SMAD6, SMAD9, SMARCA1, SMARCA2, SMARCA4, SMC6, SMG6, SMIM15, SMIM18, SMNDC1, SMOC2, SMPDL3A, SMTN, SMURF1, SMYD2, SMYD3, SMYD4, SNAPC5, SNED1, SNUPN, SNX18, SNX19, SNX27, SNX29, SOCS2, SOCS3, SOCS5, SOD2, SORBS1, SORBS2, SORL1, SORT1, SOSTDC1, SOWAHC, SOX2, SOX5, SOX6, SOX7, SOX8, SOX9, SP2, SP3, SPAG16, SPAG17, SPARC, SPARCL1, SPATA12, SPATA13, SPATA19, SPATA31A5, SPATA31H1, SPATA6, SPG11, SPIDR, SPIN4, SPINDOC, SPINK5, SPINT2, SPMIP3, SPP2, SPR, SPRED1, SPRED2, SPRING1, SPRY1, SPSB1, SPTBN5, SPTLC2, SPTSSA, SPTSSB, SRCIN1, SRD5A3, SREBF1, SREBF2, SRP9, SRPK2, SRSF5, SSBP2, SSBP3, SSH1, SSH2, SSR2, ST3GAL1, ST3GAL4, ST3GAL5, ST6GALNAC2, STAG1, STAM2, STAMBPL1, STAP2, STARD13, STARD5, STEAP3, STEAP4, STIM2, STK24, STK3, STK33, STK39, STMND1, STN1, STON2, STOX2, STRN, STRN4, STT3B, STX11, STX12, STX16, STX1B, STYK1, SUCNR1, SUCO, SUFU, SUGCT, SULT1B1, SUPT4H1, SUSD1, SUSD2, SUSD4, SUSD6, SVIL, SYCE2, SYF2, SYN3, SYNC, SYNE1, SYNE2, SYNGR1, SYNJ2, SYNM, SYNPO, SYNPO2, SYNPO2L, SYS1, SYT4, SYT7, SYTL3, SYTL4, TAAR2, TAC4, TACC1, TACC2, TACR2, TAF1B, TAF8, TAFA3, TALDO1, TANC1, TANK, TAOK3, TARS2, TBC1D1, TBC1D2, TBC1D22A, TBC1D2B, TBC1D32, TBC1D4, TBC1D8, TBX3, TCF7L2, TCHP, TCP10L, TCP11, TCP11L2, TEAD1, TECR, TENM4, TENT5B, TENT5C, TERF2, TES, TESMIN, TEX2, TEX44, TEX9, TF, TFAP2B, TFAP2C, TFCP2L1, TGFBR3, TGIF1, TGM3, THADA, THEM5, THRA, THSD1, THSD4, THY1, TIAM1, TIAM2, TIE1, TJAP1, TJP3, TK1, TKT, TLDC2, TLE1, TLE2, TLE4, TLNRD1, TLR3, TLR4, TM4SF18, TM7SF3, TMCC1, TMCC3, TMED3, TMED9, TMEM131, TMEM131L, TMEM158, TMEM17, TMEM174, TMEM184B, TMEM200B, TMEM201, TMEM217, TMEM220, TMEM222, TMEM236, TMEM238L, TMEM240, TMEM242, TMEM265, TMEM37, TMEM40, TMEM45A, TMEM45B, TMEM61, TMEM64, TMEM8B, TMOD3, TMTC1, TMTC2, TMX3, TNC, TNFAIP2, TNFRSF19, TNFRSF1A, TNFRSF21, TNFSF11, TNFSF8, TNIK, TNPO1, TNRC6B, TNS1, TNS3, TNXB, TOB1, TOB2, TOP1, TOR4A, TOX, TOX2, TP53I11, TP53TG3D, TP63, TP73, TPCN2, TPD52L1, TPRG1, TPTE, TRABD2B, TRAF3, TRAF3IP2, TRAF6, TRAFD1, TRAK1, TREH, TRERF1, TRIB1, TRIB2, TRIL, TRIM16, TRIM2, TRIM26, TRIM27, TRIM29, TRIM31, TRIM33, TRIM47, TRIM62, TRIM66, TRIM69, TRIM8, TRIO, TRMT61A, TRNP1, TRPC6, TRPM4, TRPV3, TSC22D3, TSEN15, TSHZ1, TSHZ2, TSKU, TSLP, TSPAN14, TSPO, TSSK1B, TTC27, TTC28, TTC39A, TTC39C, TTC7A, TTC7B, TTC8, TTLL11, TTLL2, TTLL5, TUBB6, TUBG2, TUSC1, TWF1, TXN2, TXNDC11, TXNDC2, UBAP1, UBAP1L, UBE2G1, UBE2U, UBE2V1, UBE4B, UBIAD1, UBL3, UBR2, UCKL1, UFD1, UGCG, UGGT1, UGP2, UGT1A1, UGT1A5, UGT1A6, UNC93A, UNK, UPB1, UPF3B, UPK2, UQCC2, UQCR10, UQCRHL, USO1, USP13, USP31, USP54, UTRN, VAPA, VASN, VAT1, VAV2, VAV3, VCP, VDAC2, VEGFA, VGLL3, VGLL4, VIPR1, VIT, VPS13D, VPS37B, VPS37C, VPS53, VPS8, VSIG8, VSNL1, VSTM4, VWA2, VWA3B, VWC2, VWCE, VWF, WASF2, WDR25, WDR26, WDR27, WDR4, WDR86, WEE1, WFDC3, WFIKKN2, WHAMM, WNK1, WNK2, WNT4, WRNIP1, WWOX, XPA, XPNPEP1, XPR1, XXYLT1, XYLT1, YAP1, YBX1, YEATS4, YWHAQ, ZBED1, ZBED2, ZBTB10, ZBTB16, ZBTB20, ZBTB46, ZBTB7C, ZC2HC1B, ZCCHC14, ZCCHC24, ZDHHC14, ZDHHC21, ZFP36L1, ZFP36L2, ZFP64, ZHX2, ZKSCAN1, ZMIZ1, ZMYND11, ZMYND8, ZNF18, ZNF184, ZNF232, ZNF329, ZNF362, ZNF366, ZNF395, ZNF423, ZNF438, ZNF462, ZNF512B, ZNF518A, ZNF589, ZNF598, ZNF608, ZNF621, ZNF628, ZNF648, ZNF677, ZNF682, ZNF697, ZNF703, ZNF706, ZNF774, ZNF827, ZNF853, ZNRF3, ZNRF4, ZPLD1, ZSCAN18, ZSCAN2, ZSCAN31, ZSWIM6
